Paper: PMC9617891
Source: Rummagene, which extracts columns of genes from supplementary tables. Genes are given as human symbols even where the study used another organism, and not in the table's order.

Column: 41467_2022_34112_MOESM4_ESM.xlsx-SupData_3-Unnamed_7
Caption: de novo SNVs, 7.3 de novo indels, and 0.1 de novo CNVs (Supplementary Data **2**)  Supplementary Data 1–21
Genes (287): SCN2A ZMYND8 MPHOSPH9 PI4KA PRR19 CCDC38 HGS KRT31 ZNF804A OR5F1 SH2B1 ZZEF1 GATAD2A GUSB SLC39A7 INPP5F LAMA3 HIVEP1 LRRC70 RXFP4 OR4E2 GTPBP1 VPS13D SPARCL1 DYNC1H1 SPTY2D1 MROH8 RHOBTB1 KLHL18 MEX3C SAMD4B MAP2K7 SCUBE2 SPG7 LRRC45 RORA LVRN OR10H2 ZFHX2 SPEN ABCB5 PCARE SYNGAP1 NNT TASOR2 RYR1 GRM5 ASH1L CFAP418 NAB1 DNAJB5 TPPP VPS16 NDRG4 ARNT DCAF1 SCAF1 SERPINA4 CD101 SGIP1 DCAF4 LDLR RIC3 PPP1R12B ADAM30 CACNA1G KIF3C NLRP7 ASB6 ACSL6 ELN ZNF33B PEX11G ABCC8 NCKAP1 SNRNP200 NMD3 ABCA6 DACH2 SELENOV XIRP2 DMBT1 CD69 LENG9 MICOS13 ZNF676 VWCE HS3ST3A1 SERINC5 SLC20A2 RASSF8 FZR1 ABLIM1 PM20D1 P3H2 LFNG EFTUD2 CACNA1B CACNA2D2 DPY19L4 ITPKC MAP4K1 L3MBTL4 PRR14L KATNB1 PRKCE FLYWCH1 TAF4 USP14 STOML2 SCN5A JAKMIP2 RNFT2 GMPS H2BC11 PDIA5 CFTR PACS2 GOLPH3L ESPNL FOXP4 ITPKB NCK2 OR2M5 SGK2 BCL2L12 OSBPL10 ARRB1 EEA1 TTC21A NSUN6 GBF1 SDK2 ITPR1 GGT6 SCGB1D1 TBC1D16 MYOM3 NBAS PCLO ADGRA3 NEU4 RREB1 DHX9 PXDN UBR5 SYNE1 POLE2 PLEKHH2 CHD5 BCL6 C1QTNF12 ZNF414 CCDC33 TCAIM TANGO2 SIDT1 MUC2 UBR4 ARHGEF12 ARHGAP31 ISL2 HTR5A FAM13C COL28A1 ATXN1 DMRTA1 ZDHHC14 FTO SHOC1 ACCSL APLP2 PSMD6 CNOT3 EDC3 MARK1 POLR3F SFMBT2 CHD8 EPCAM NAGA TSKS ADSS2 LAMA2 ACAP3 ENGASE CELSR3 DNAH9 MARCO FAXC TSPOAP1 CRYBG3 NEMP2 ADCY1 TMBIM6 FNBP1 ZEB2 SLC7A7 GPR171 G3BP1 PTCH1 LRP6 STRIP1 GTPBP3 TARS1 SLC35F3 C3orf62 ADNP2 MYH2 GPATCH8 TRIM23 UNC5C BCR SLC9A4 EXOC7 OLFML2B STK11 SHKBP1 ACSL5 ARHGEF28 USP3 MAST4 WAC CDK14 METTL3 USP51 TALDO1 CSMD3 RECQL4 IFNL4 PTPRD MYPOP TMTC4 FHIP1A RGS12 PDCD6IP CARD8 DCHS1 MUC15 ZNF425 SETD1B CCDC102B LOXHD1 ACAP2 MYO9A ZNF423 TBX3 TPM3 MUC5B MAST1 TBC1D3B BSDC1 USP25 LAMA5 MAP4K4 OBSCN CRYZL1 ARRDC1 ZNF219 HENMT1 TRIOBP PML PZP CDK8 ZNF615 DAAM1 ZC3H4 ARHGAP29 ENKUR MDGA1 CDH18 POLG2 SF3A2 SLC2A2 RBSN PTEN ZFYVE26 TNRC6B TOP2B MTHFSD NDUFV1 PTPN21 TGM1 KCNJ10 PKD1 IGLL5 ADRA2B

Column: 41467_2022_34112_MOESM4_ESM.xlsx-SupData_5-Unnamed_10
Caption: de novo SNVs, 7.3 de novo indels, and 0.1 de novo CNVs (Supplementary Data **2**)  Supplementary Data 1–21
Genes (28): DYNC1H1 NLGN4X WAC NAA10 NF1 GPHN CNTN6 ULK4 NCKAP1 WNT1 NOTCH3 MED12 CIC SYNGAP1 HDC CHD8 ASH1L SLITRK5 PTEN BBS1 CNOT3 TCF12 SCN2A MKKS SHANK3 FOXP1 PER2 CTNND2

Column: 41467_2022_34112_MOESM4_ESM.xlsx-SupData_13-Unnamed_5
Caption: de novo SNVs, 7.3 de novo indels, and 0.1 de novo CNVs (Supplementary Data **2**)  Supplementary Data 1–21
Genes (10): BBS1 TCF12 NRXN1 NCKAP1 SYNGAP1 CHD8 DYNC1H1 PTEN CNOT3 ASH1L

Column: 41467_2022_34112_MOESM4_ESM.xlsx-SupData_17-Unnamed_3; 41467_2022_34112_MOESM4_ESM.xlsx-SupData_17-Unnamed_9
Caption: de novo SNVs, 7.3 de novo indels, and 0.1 de novo CNVs (Supplementary Data **2**)  Supplementary Data 1–21
Genes (28): CNOT1 DNMT3A NFIA ZMYND11 CACNA1C NCKAP1 CUX1 GABRA1 NF1 RAI1 DYRK1A GRIN2B CTNNB1 MECP2 KMT2E GABRB3 TBR1 TRRAP TRIO AFF2 WDFY3 UPF3B EEF1A2 PHIP NRXN1 CHD8 KMT2A CIC
